Paper: PMC9241446 (part 34 of 50)
Source: Rummagene, which extracts columns of genes from supplementary tables. Genes are given as human symbols even where the study used another organism, and not in the table's order.

Column: DataSheet_1.xlsx-Supplementary_file_1-Unnamed_130
Caption: R-packages limma (28) and clusterProfiler (29) respectively. The gene set libraries for GSEA ( **Supplementary File 1**)  Gene set library for GSEA  Click here for additional data file
Genes (307): EMD, RPS6KB2, ZCRB1, RABGEF1, KIF5A, ACVR1B, NFKB1, TRIB1, SUGT1, EPYC, ARL1, IGF2BP3, WNT7B, G0S2, CCL17, EFCAB7, NPAS4, ATP6V0D2, PGLYRP1, ITGB3, RNF44, PSMB8, FBXO7, SCUBE1, DNAJA2, CLDN5, KIF23, SLC8A2, ANKRA2, DUSP15, ARHGAP10, ITGB1, IHH, SSR1, PLN, CD44, ZNF468, MCM9, COX6B1, ROR2, CDKN1B, ROS1, EVI5, STAT1, IGF2R, CCL2, OR2L13, ATP6V1G1, RAB25, TNIK, ATP6V1F, EIF2B3, F2R, GABRE, WNT11, SLIT3, INHBA, RPS6, GTF2H5, GRM2, PIGY, AOC1, RNF31, EPHB2, PKD1, SOD1, DTL, CXCL16, MRPS17, TANK, RNF139, COL4A5, WDR12, SRSF10, RMI2, CCL4L1, PHB1, PSMB1, IFT54, FBXO25, GMPR2, ABCB4, TFF2, GCH1, CAPZA3, NR3C1, PLCB1, LRTM2, PPARD, CBL, ISG15, JAK1, FGF22, ZNF699, KRAS, S1PR2, RFTN1, PTHLH, CTSH, HAS2, SORL1, LCMT1, FGF10, PPP1R15A, GBX2, NOL8, IFNB1, COMT, CDC42, SEMA6A, PLCZ1, CFL2, TMEM237, RIPK1, TRIM32, DLC1, DLG1, LAMP3, AOC3, PRKAG2, LSM2, GPR149, VDAC2, MAPK7, F9, LTK, NTRK1, PSMA1, RGS14, CKAP5, EIF4G2, MRPL42, GFAP, LITAF, JPH3, MRPS16, EIF5B, CARD11, TTC7A, OR10G7, PSMB7, BBS4, CLU, ATP6V0C, RBBP7, PLP1, CDKN2B, LGR4, DIAPH1, CTSE, RANBP2, ITGAM, ANKRD6, TUBA1A, WNT3, TBL1XR1, FEV, ZNF586, SLC8A1, EIF2AK3, FAS, PSMA5, LAMTOR2, KANK2, CREB1, PFKFB1, MYADM, MAPK3, ABCF2, EPHB4, DAB2IP, SRSF4, AGPAT4, PIK3R6, CHRNE, TAF1, CLTCL1, SLC39A1, CAMK2B, MAP3K21, NR4A3, ATP5IF1, VPS8, CAP2, CAB39, NEDD8, ADIPOQ, TEAD3, MAP3K8, PPARG, ITGA5, RAP1A, INSIG1, MUL1, EIF4E, CXADR, H2BC3, FLT3LG, CLYBL, ZBTB14, STAT4, SOCS5, RRS1, POU5F1, MAPK1, AP2A1, NDUFA10, HRAS, FOXA2, RBBP8, TGFA, NPHS1, ZNF205, RPS27A, RAP1GAP, SASH3, USP4, PDE6A, POLDIP3, SIX3, PLCB3, PPP3CB, ATN1, CPA2, KCNQ1, MYD88, KLF2, ATP2A1, IKBKG, MGAT2, CPSF7, ATP6V0E2, MAP2K1, SNRPC, IL12RB1, BTNL2, KIN, NCCRP1, TERT, CHMP4B, HIP1, PKN3, PSMB2, RIOK3, CTSZ, PSMB5, FOXO3, TIPRL, XDH, PDPK1, TMEM117, CCL19, SGPL1, CEP135, SPTY2D1, RPLP1, H2AC4, SMG1, FGF23, TOP2A, LAMB3, TRNT1, SDCBP, THRAP3, F7, PPP3CA, BIRC7, RPS3, SYVN1, TGFB1, ANXA8, MT-ND4, RPS15A, OSR2, NEFL, TMED7, CLDN6, PACSIN1, ZFP36, HDAC4, ARHGAP11A, CSN1S1, IST1, UHRF1, TCAP, AP2A2, DLX4, TCF7L2, HCK, UQCRFS1, TNFRSF14, NOTUM, PAK4, MYBBP1A, TGFB2, COL6A2, CASP1, EP300, BIRC6, IL6, RAC1, PPP3CC, DDRGK1, GSTP1, GLI3, GRM8, CD55

Column: DataSheet_1.xlsx-Supplementary_file_1-Unnamed_131
Caption: R-packages limma (28) and clusterProfiler (29) respectively. The gene set libraries for GSEA ( **Supplementary File 1**)  Gene set library for GSEA  Click here for additional data file
Genes (281): RBL2, TBC1D23, GDI2, AGL, BID, NONO, DEFA4, PDE6C, PRKAG2, ADAM8, SMAD2, MT-ND3, NPM1, PARP1, ADAM17, RAB3GAP2, PLP1, PPM1D, NRG1, NPAS1, KIAA1958, CKMT2, OR5AC2, MAP2K4, RAB11B, CCRL2, PLCB1, THBS1, DDX6, NRP1, CRIPTO3, SCUBE2, UBE2E1, MEF2A, STK17A, TBC1D30, TNIK, RIPK1, NRAS, TPX2, CREB1, VDAC1, STK39, CDH2, PSMB8, H2AZ1, CXCR4, RPLP2, RCHY1, CPSF2, SEC23IP, SOCS3, CBY2, CX3CL1, RAB8A, ITGA4, PSMB6, TMEM47, PSMB5, DAAM1, MYLK2, MAPK3, PAK3, ASIC3, ACTG1, MAP3K2, BIRC7, LRRC70, BCL2L11, PKN2, CDC42, RB1CC1, HCRT, MAP3K5, CDC42EP4, CFL1, DUSP12, MRPL51, HAS1, UBE2C, PMP22, CTPS1, TNFAIP3, CCR5, PPM1A, MAP3K7, CLDN5, SEC61A1, PIK3CD, AKR1C2, FGF17, TRIB1, ACACB, CASP3, FGF22, RGS16, UBE2D3, SRC, ATM, CNDP2, EIF3E, MCL1, MECP2, BUB1B, FANCC, CHMP4C, IDH1, HGF, OPHN1, PSMB2, EIF4H, MAP1A, RET, H2AC1, MFHAS1, TRIM22, CD34, TEAD4, ZBTB16, PMS2, TPR, WNT8A, NDUFA11, VHL, TIMP1, ALMS1, USP3, PTPN6, TERT, LY86, TSPO, MTOR, ODAM, CAPN2, F2RL1, MAPK1, ZFP36L2, PDGFRB, ZCCHC8, MAPK6, WHR1, POU4F2, BAMBI, RNF138, POU5F1, FOS, PKD1, PRIM1, SNX9, LARGE2, LGI1, PSMA6, JPH4, GSG1, PPEF2, CTSD, GAP43, MRPS14, RPL18A, PPP3CB, ZIC3, GABRP, HEY1, PAIP1, RGCC, RHEB, PKD2, COL4A4, RPS27A, FLT3, NEDD4, NFKB1, FGF2, HTR2B, ZBP1, DOCK10, ZNF214, PHIP, GCNT1, UTP14A, CDH13, NOS2, KCND1, AGPAT5, ATXN1, CHERP, MYLK4, ATXN2, MRPL28, NLRP3, DOCK9, LLGL2, MRPS17, ERBB3, CYC1, EPS15, CDK5R1, EPHX2, CTF1, PDPN, NCAN, HDAC2, PDE4D, ATP6V0B, RAB22A, ID2, ARNT, DCST1, HMGXB4, THOC3, FOXA2, CISH, PALM2AKAP2, IKBKB, LOXL3, GAD2, USP47, MAP9, GEM, GABRD, WDR91, BDKRB2, MAFF, DDB2, KDSR, KCNH5, GREM1, FOXA1, CDC25B, WNT4, SPTBN1, GYS1, MAP2K1, MYD88, ZFP36, FSTL3, MICB, MAP2K2, FABP3, CD33, SRGAP2, KSR1, SNRNP27, ZNF217, ATP5F1E, TAOK2, TAC4, FGFR2, RPS6KB1, RAC1, CCL16, ZNF347, CAMK2B, DGAT1, PPP3CC, CXCL10, GRM1, EGFR, OSR1, UBA52, WNT7A, NTRK3, AIF1, HLA-DOA, NUDT21, LAMTOR1, HRAS, ZNF224, EHMT1, RPLP1, IGFBP2, HNRNPA3, BRDT, BIRC2, B3GALT6, MRPL43, NUCKS1, RIOK2, TTC7B, HSP90B1, BTNL3

Column: DataSheet_1.xlsx-Supplementary_file_1-Unnamed_132
Caption: R-packages limma (28) and clusterProfiler (29) respectively. The gene set libraries for GSEA ( **Supplementary File 1**)  Gene set library for GSEA  Click here for additional data file
Genes (293): ZFHX3, NFIB, PDGFRA, PIK3CG, MED24, CRTAM, FOXP3, NIBAN1, SMAD3, AOC1, ZNF345, ERBB3, CAPN7, CPSF1, SRGAP1, ACTG2, PKD2, ERC1, CASQ1, TNR, NFIC, FLT3LG, FHL2, PDGFRB, FCGR1A, STK17B, MAP4K2, SLC8A1, TMOD2, MYLK3, MAPRE2, TUBA1A, STEAP3, CD96, NUP188, MAP2K2, EDNRA, LAMP2, MRPS15, PSMB8, GYS2, CHRNB3, P2RY13, RLIM, HSF1, DFFA, TNIK, PRNP, RPS15A, DAPK3, DCTN4, CHRNG, STK31, CXCR4, KIF13B, OR10G6, FOXN3, DIAPH2, H2AC7, MAPK9, PCGF1, LAMTOR3, RIC1, NTRK2, DYNC1I2, PFDN5, ZNF429, JAK3, RPS7, RIOK1, PIK3R6, APC2, CCL11, SHH, UCN3, IFT27, SMO, MRPS2, CAPZA1, IGFBP1, DDIT4, RBPMS, PLG, FLT1, MGAT1, F2, COL11A2, XAB2, TNF, NFATC2IP, EPS15, ETF1, BIRC5, RPS27A, BNIP3, JKAMP, OPHN1, PSMA6, ERCC2, RAP1A, PHKG2, EIF2S2, MRPS14, COX4I1, RACK1, NFKB1, CDKL1, KIF26A, RCAN1, CDK6, MAP2K3, NKX6-1, DAD1, HSP90AB1, ICOS, P2RX7, TP53, DRD1, SLC9A1, TGFB1, MBIP, CHCHD10, RAB10, CCND1, MYT1L, CTCF, CAMKK1, LDB1, CAV3, NDUFA12, PYCARD, AMIGO2, URI1, CTSC, CSF1R, CDC25A, ZNF41, APELA, PAK1, DDA1, ADIPOQ, PIK3CD, SLC25A31, THOC6, FOXA1, CXCL11, ESR1, TEAD2, SLC30A3, GPC1, GDI1, EBAG9, RELN, INSL3, GRAP2, NLRP4, B9D2, IKBKB, OPN3, AKR1C3, PAPSS2, RAB11A, WNT7A, DDB1, KDM8, TIMM8B, MAP3K8, FMO1, CREB5, YWHAZ, PSMB6, CAVIN1, PPP2CB, NLRP3, CNOT6, ITCH, MAD2L2, CBL, DUSP19, SIX4, CD3D, WNT7B, ACAA2, BIRC2, NUCKS1, PRDM1, SLC25A5, ARF6, NOS3, ILF3, RB1CC1, FBXW11, NLRP14, CHRNB4, FMR1, SNRPF, MBD4, F8, ABCD1, F9, FGFR4, PF4V1, CCDC125, DMTN, BIRC3, IFNGR1, MAPK4, RAMP2, PSMA2, APBA2, BDKRB2, CHMP4A, NOS1AP, TMPRSS7, CIITA, MAP3K6, BCAS3, PDIA3, PRKG2, UBE2D1, MDN1, YWHAH, BAIAP2, LOX, PDE6B, ELOB, ANGPT1, SOCS6, MYO1C, NOXO1, ISG20, DBR1, COX6B2, ZNF213, PAK4, PTGR3, PICALM, DYNC1H1, RAC3, GSTP1, NUP107, SNX10, TCIRG1, ATP6V1G2, MAPK1, ANGPTL3, NOP53, TSR1, PHIP, MRPL41, MAVS, FYN, SRF, MAGEL2, PPP3CA, RECQL5, GDNF, KCND3, NTF3, TFDP3, EIF4G1, PRKAG3, PLCB2, SMAD4, C1QC, HAS3, PPARG, PSMB5, DBNL, PIWIL2, RPLP1, MELK, CLDN4, KREMEN1, NPM2, FOXO1, NPM1, DEPTOR, FOXO3, SETD6, AGER, PAK5, GRM1, ENPP1, CRIPTO3, DEFA1, DEFA5, BAK1, NPAS2, XIAP, HEYL, DVL1, FRK

Column: DataSheet_1.xlsx-Supplementary_file_1-Unnamed_133
Caption: R-packages limma (28) and clusterProfiler (29) respectively. The gene set libraries for GSEA ( **Supplementary File 1**)  Gene set library for GSEA  Click here for additional data file
Genes (293): OR13C2, ZNF225, SMG6, ROCK2, POLD4, NOS3, NDUFAB1, MERTK, MAPRE1, PRKAG1, PRLR, IGF1R, TNIK, PSMB6, TGFA, BIRC3, ACACA, BMX, EIF2S1, LEPROT, AGO1, VPS35, TCP11, PPP2R2D, PRMT7, STK3, ZFP36, KMT5A, SETD3, NBR1, NPAS3, WHRN, IL6ST, EHMT2, CARD11, SLC8A2, CNOT7, WNT5A, NR4A2, ERCC3, MINPP1, PRKN, TBP, ELOVL1, ANKRD9, MAP2K1, CD109, WNT7B, PSMB5, IL33, CREB3, FARP2, SMPD1, HAS2, STAM2, RELN, MAPK3, EPPK1, MAPK7, SNX10, TARDBP, THTPA, TRAF5, HDAC4, MITF, RARRES2, SLC22A10, CXCL13, MAP2K3, CAMKK2, AP2A1, RNF41, C1QB, ATP11B, MYD88, LARGE1, ZNF229, ISG20, DVL2, ENPP4, RAB8B, FASLG, IFNB1, CDKL2, PRKAG2, UQCRFS1, RBM39, SMNDC1, H2AC6, ATP5MC3, SMO, UBQLN1, STAT3, LGR6, LMTK2, BOC, PTGER4, PYCARD, RAB41, RPA4, LAMTOR2, CDC7, CAV2, PPM1B, ZNF296, INHBA, PIK3CG, CHRNB2, MME, ATP8B2, NSG1, DEFA4, MPIG6B, ADAM17, IKBKG, NLRP13, HSP90AB1, CRB3, GLMN, PF4V1, RLIM, PPARG, COX5A, COL4A6, RPS3, CYTH4, NRCAM, ACAA1, FLT4, PLA2G1B, PRSS23, NDRG1, RPS8, TNFRSF13C, NDUFA13, CNR1, PIK3CB, FGFR3, LDB1, COPS5, RAB28, NOTCH1, SHQ1, JAM2, CASQ2, CDH11, MAN1B1, MAP4K3, TGIF2, ATP11C, TBC1D7, INSL5, DBF4, HINFP, CD63, SPSB4, RRP15, ELOC, DDB2, PARP2, ERLIN2, ARHGEF11, PDGFRB, TUBA1C, SLC8A3, OR10G9, NFIC, ECT2, WNT11, NEK6, PDGFRA, NDC80, BLZF1, NLRP1, RECQL4, STX4, CTTN, MAPK9, APBA1, SRSF5, PPIL4, NOG, SRP54, IL36R, HYAL1, NOS2, KIF5C, MYBPHL, PLA2G10, RAB11B, ZNF696, CHMP2A, DYNLL1, NKRF, GPC3, FOS, BRD4, ZBTB21, NUDT1, BCAP31, IL15RA, FCER1A, STUB1, FGF16, TYROBP, ATOH8, AKR1B1, CDKL5, WASF1, TNNI3, TELO2, SRRT, MRPS12, FYN, MAD2L1, TMEM119, CNGA1, FSCN1, ARHGDIG, F7, THBD, TIMELESS, PLAUR, NEGR1, LOXL3, TMED6, FRYL, MLXIPL, PCDHGB4, CLN3, LYAR, PAK3, TPO, TRIM71, MYOC, PSMA3, CDC25B, TUBB6, HRAS, DLC1, CDH3, CD38, PGS1, ERBB2, MBD4, IKBKB, TRAF3, CDKN2C, CDH1, ATM, MAP3K7, CBLL2, APC2, NR1I2, HAS1, TEAD3, ADRA2C, MTOR, MT-ND6, WNT4, STAT1, TAB3, THOC5, MAPK1, KIF22, ACADM, CPSF4, EEA1, DOCK8, RARG, MGRN1, TRAF1, F2R, PFKFB3, RANBP3L, CIB1, CHMP4B, PSMA7, FABP2, CNN2, USO1, MEF2C, LARS1, POPDC3, SETD4, MED17, NTF3, P2RY14, PAK6, ATP6V0E1, DDX54, ITGB3, CRBN

Column: DataSheet_1.xlsx-Supplementary_file_1-Unnamed_134
Caption: R-packages limma (28) and clusterProfiler (29) respectively. The gene set libraries for GSEA ( **Supplementary File 1**)  Gene set library for GSEA  Click here for additional data file
Genes (282): PRKAG1, NLRP3, CCL5, RPLP0, SRI, FCER1G, HOPX, SELP, NDE1, TAF9, PSMA1, MAP3K11, PARP3, TNFRSF1A, DMWD, PPP3CB, MAP1S, RIC1, HRAS, SPTAN1, MAP2K1, ELOVL5, RPS6KA5, ENG, NUBPL, MAPK9, DSCC1, PTRH2, ZAP70, GAPDH, SPAG16, IGFBP5, TNFRSF10B, RIGI, UNG, MAPK8, LSM1, LCK, CRIP2, KRAS, FLNB, SLC22A11, MAPK6, DVL3, CTNND1, CGREF1, PIK3CG, STAT1, HSD17B2, SQSTM1, RXRA, NLRP12, FBXW7, ZNRF3, MEF2C, NPAS4, REL, TUBB3, AGT, PFKFB2, TARDBP, GZF1, CHMP7, PAK5, FBLN1, FBXO7, STK4, F2R, TMOD1, MED16, MGMT, CDH15, POLB, RPS15A, SPTBN2, SPAST, LRRIQ4, CARS1, MRPL27, SOCS2, BCL2L2, DACT1, HIP1, PIGT, ZNF426, TRAF6, CTNNB1, DRD1, NR1I3, PLEKHG5, PERP, COX5B, DDB2, TEAD4, MAD1L1, XPO1, WFS1, NLRP2, ITGAV, TFDP2, COXFA4L2, PRELP, HEY2, WDR45B, LDLR, SDHAF2, CREG1, WWOX, EZR, GOPC, SKI, CCR7, COPS4, PSMA6, NHERF4, PRKG1, KIT, INHBB, PPIH, PPARA, NUP153, OBSCN, COL6A3, TAF15, SLC8A3, MBOAT4, SGCA, TAOK2, RACK1, P2RX4, CCNT1, TNFRSF13B, RNF138, NDUFA10, ZNF587, RAC1, PCGF2, CDKN1C, CDC34, DDB1, FYN, RP1L1, PSMB3, PKD1, ITGA3, DEFA1, UBE2I, NTF4, MT-ND5, NOS1, MRPS15, PIK3CB, TRIP11, H2BC15, ELOB, CANX, ATP6V1D, HAS2, MIS12, CPSF3, CNOT8, DEFA6, POU4F1, ATN1, THOC7, PPID, MAPK1, UPK3B, CCL8, APEX1, CKS2, MYF6, ATP6V1H, HADHB, ACLY, AMIGO3, TAB2, ATP11B, GPC4, IRGM, DDX1, MAP3K7, NFKB1, RFC4, RPTOR, GAK, KMT2E, IFIH1, HNRNPA1, WDR18, RELA, CDK11B, ERBB2, ZNF212, TRIOBP, PIWIL4, CREB1, PAK4, TAOK3, RAB8A, CCL1, DDX18, MYLK4, MAP2K2, VCAM1, ECM1, HGF, PPARD, CBL, NTRK1, PDPK1, PICK1, OR4A5, KCNJ3, CCND2, CASP3, ZNF304, PSMB6, PABPC1, RPS6, ACP6, FLT3LG, DCTN3, MRPL52, ILF2, IGFBP6, RHOBTB3, HPSE, FOXP3, CACTIN, OR13C4, NDUFA12, HBS1L, GRM4, SMAD4, GPR35, CDKN2C, KBTBD12, AKAP13, RRAS, B9D1, ZFP36, ZNF227, FGFR2, BTBD6, PIK3CA, RPS9, RIOK3, STAMBP, APBA3, GABRQ, ZPR1, RELN, NDUFA9, AREG, MRPL55, LRRC14, HHEX, CAPN1, MAPKAPK2, SH2B3, DIAPH3, SLC25A21, IFNGR1, CXCR4, ADSS2, RASGRP2, STK10, MAP3K8, PPP2R2C, FGF4, FCER1A, UBE2C, MAPKAPK5, LAMTOR1, ELOVL2, DBF4B, RNF121, SUFU, DRAXIN, PLCB3, PDCD7

Column: DataSheet_1.xlsx-Supplementary_file_1-Unnamed_135
Caption: R-packages limma (28) and clusterProfiler (29) respectively. The gene set libraries for GSEA ( **Supplementary File 1**)  Gene set library for GSEA  Click here for additional data file
Genes (275): MRPS12, CIBAR1, RIOK2, PDE4D, ATP11A, MAPK8, RNF125, BCL2L1, PLCB2, XAF1, TNFAIP3, MDGA1, NLRP11, STAMBP, OR10G8, BUD31, PSMB4, IGFBP5, SRSF1, HGF, TRAPPC12, CLDN7, PDGFRA, UBA52, NDUFA8, HIC2, RANGAP1, EFNB1, ZNF586, FBXW5, ASIC1, TGFB1I1, GRM3, HDAC2, ATP6V1G3, DDIT3, MAP2K4, P4HB, RNF122, TBC1D32, ZNF454, ARHGDIA, WNT1, NCK1, COX4I1, SOD2, CDC42EP2, MYT1L, MED19, CDH2, CSNK2A2, QDPR, OSBPL8, RPS6KB1, COPS6, CAPN2, PLA2G12A, HSPD1, WWOX, RAB25, ATP1B3, PALM3, HBEGF, APEX1, TFF2, POPDC2, LGR5, BLM, RPS6KB2, SNRPG, SMG7, PIK3CA, NR4A2, SDCBP, STAT2, BRF1, GLI2, TXNDC5, MEF2A, DCTN2, RFC5, FGFR1, CCNE2, TSPAN15, RARA, PENK, UCN2, STAM2, MBD1, CRTC3, MAP4K4, ZNF219, CDK4, CKAP4, NUCB1, INVS, MAPKAPK2, ATP5IF1, CREB5, CTAGE15, GUK1, TFDP1, FLNB, NLRP12, FOXO3, THBS1, MAP4K1, NUDT16, NOC2L, PDPK1, RPL18A, CDKN1B, DRD5, GABRP, NR3C1, CORO1C, CISH, CHUK, KIT, MAPK9, OR13C3, FOXO1, C1QA, SNX9, PPARD, UTP6, TUBA1B, MEF2B, SLC25A24, SUCLA2, IKBKB, CACNG7, PPP2R1B, IFNGR1, CXCR4, TSKU, NPTX1, KIF5C, RAB43, ALYREF, IDH1, OSM, HTATIP2, PAK3, NPM1, LAMTOR5, TSPO, CDK11A, FAS, TNFRSF10A, MAP3K5, NEK7, PVALB, PLP2, RPS3, MRPS11, ADGRB1, NDUFA13, TNFRSF1B, RPS27A, MTOR, POMC, PIGU, CASKIN1, DEFA3, NTRK1, EGFR, ORM2, SKP1, HEY1, SOSTDC1, ALAD, RAF1, CLUH, CDKL2, CAV1, CTDP1, F2, TTN, DCPS, CD55, ITGAM, CNGB3, VCP, TDRD9, ERO1B, PPP1R15B, MAPK1, BCAT1, CAMK2D, CTTN, HAS2, CPN1, MAP3K7, CIRSR, TIMELESS, WRN, CSF1R, UNC5A, WT1, LCK, TMED5, GCGR, RNGTT, TICAM1, CDNF, GOT1, NFYB, PIK3R6, SLC25A33, CCND3, TCF3, GNB1, SIRPA, ARL6, TRPC1, KBTBD11, NTRK3, RPLP2, RANBP1, GCLC, HIP1, PPARG, MRE11, MRPL24, GPC3, ELOC, ADRA2B, CDK5R1, LARS1, CTNND2, RASGRP1, MXD1, ZNRF4, COX11, LAMTOR3, MCM8, CD36, TRAF2, FCER1G, EVL, COX17, NFKB1, TNNI2, INHBA, F2R, UPP1, RPAIN, EIF4B, FBXO15, LTN1, EIF4G2, CCL3, COL6A2, WASHC2C, MAP2K3, ATP8B1, NOS1, HRAS, RAB29, UBE2Z, ATP5MC2, PPARA, PSMB3, CDKN2D, ATP11B, NDUFA11, NEFH, TGFB2, MAPK3, HMGXB4, SYNE1, TCF7L2, SPO11, CDC73

Column: DataSheet_1.xlsx-Supplementary_file_1-Unnamed_136
Caption: R-packages limma (28) and clusterProfiler (29) respectively. The gene set libraries for GSEA ( **Supplementary File 1**)  Gene set library for GSEA  Click here for additional data file
Genes (280): FGFRL1, PAXBP1, RPS6KB1, KMT2A, MRPS10, MAPK4, MYOM1, CLASP1, CCL1, SIRT1, TK1, ILF2, AP3D1, ALS2, ADRA2A, NPTN, CAMKK2, CCNE1, RPS8, IGFBP1, ODAM, ARPC3, LTB4R2, SLC22A12, MIGA2, TAB3, ING5, MTOR, NUCLEOLIN, RYK, TUT4, BIRC2, SCTR, FOXP3, MYLK4, BUB1, PIGS, DDX17, CDNF, PDE6A, H2BC21, PATL1, TCF7L2, SMARCAD1, SVIP, CEBPG, CRTC1, NOTCH2, TSG101, FHL1, WNT8B, GCH1, MATN2, GAL, USB1, LHCGR, NDUFA7, OR11H4, NCK1, HEATR1, PHF1, LEFTY1, ZDHHC13, RAC1, ARHGDIB, DVL3, GPC1, FOXA1, CTPS1, FAS, MSL2, ASPRV1, NKD1, NFKB1, KYNU, DAPK2, OGFR, CACNG8, JAK1, CENPA, CDKN1A, RAB10, MYF5, LGR6, PLCB4, CAST, TNNI3, GATB, PSMB4, ITGA2, RARG, ROR1, F2R, TBC1D22A, ATP6V1A, MAFF, TAF13, DUSP10, PLCB3, PSMA4, PLAGL1, INHBA, PIK3IP1, OR5C1, MT-ATP8, MSRB3, ESRP2, WNT2, RCL1, TBC1D3B, TPTE2, CD63, EGLN3, PELI2, TP53, AIFM1, STAM2, CACNG3, UTP4, IAPP, SIN3B, LY86, TAF7, APOC2, HAX1, ELOVL5, HYAL2, TNFRSF8, SRF, ARL3, CYTH3, REEP6, CLDN9, IGHMBP2, UBE2A, NPTX1, FOXO1, YY2, CX3CL1, CAMK2G, SLC25A23, MAPK3, TCTN3, CDC42EP1, RAC2, TRAF1, PLCB1, DEFA4, HOXC11, STAMBP, GRB10, ZNF226, PGK1, PRP4K, SRSF2, DMWD, RBBP8, MYD88, PAK4, KRAS, CNOT7, HINFP, SLK, ATP5MC1, NOS3, M1AP, RNF43, RPS27A, RFC2, PFKFB4, ADORA1, PRKN, POLR2A, GID4, HDAC1, MACROH2A1, SUMO2, GNB3, RECQL5, XDH, CHRNB4, NDUFA10, TCEA2, MDM2, SPAG9, EIF5B, SPO11, RPS6, FAM117A, LSM7, MAPK8, QSOX1, GPHA2, SPP1, M6PR, CDK2, THBD, NLRP10, VCAN, SUMO1, VHL, MAP4K2, CEP126, CLDN6, KIF2A, ATP1B2, TOM1, DYNC1I1, TRIB2, MAP2K1, RPS3, PPARD, KCTD21, TRIP12, NRTN, PTEN, CCN2, KCNJ3, PHEX, INHA, HCLS1, GLI2, PPP2CB, CEP131, PAK6, HYAL1, CYP2E1, WNT4, LAMTOR4, KANK2, TTYH2, WNT7A, ZNF211, TUBB4B, MAPK9, DYNC1H1, FOXP2, SYCP1, RAB40C, ATP6V0E2, IL27, ZNF223, MAP4K1, STAT2, PPFIA4, H2AC13, HRAS, USP27X, CYBB, RNF139, KPNB1, RB1CC1, MEF2A, COX10, FADD, PGF, TCF7L1, UBE2V2, MAP2K5, RELT, DDIT3, IL6ST, GLIPR2, PPM1E, CHP2, IGFBP4, SRSF6, EPHB1, ALDH1A1, CDK5R1, CDKN2A, IPO8, ARHGAP23, OR13C5, CASQ1, IGFBP3, DYNLL1, TICAM2, FAF1, SYK

Column: DataSheet_1.xlsx-Supplementary_file_1-Unnamed_137
Caption: R-packages limma (28) and clusterProfiler (29) respectively. The gene set libraries for GSEA ( **Supplementary File 1**)  Gene set library for GSEA  Click here for additional data file
Genes (276): CDC6, MAP3K9, PRKN, CCND2, MYOM2, CSF2, COPS3, TSPAN14, RPH3A, ALMS1, SNX9, NPY1R, TIMP1, PLCB1, MAP4K5, S100B, MAPK3, MAEA, CLEC4C, INS, CREB3, DNER, MRPS12, AKAP13, IL24, MAP1B, PSMB4, APC2, ITGAL, FAS, STX2, ESRP1, ATP11A, PPP6C, PRMT1, FAF1, CCNE2, UBA2, TNFRSF10D, RPL10L, MEF2D, EIF2S2, YY1, SERPINB3, MAPRE1, DUSP22, MC4R, KCNJ3, GNB2, SYNJ1, BCL2L12, HTT, MAP4K3, ZNF468, ASIC2, HSP90AB1, OLFM1, ROCK2, OR2C3, JAM3, ZNF222, CHRND, ADAM8, SNX12, SNRNP25, CWC25, ARPC4, HYAL2, RAC1, NEK1, MYLIP, RFC3, USH1G, ORM1, EEF2, ARG1, MAP3K6, SNX25, SMG8, EIF5B, MAPK1, OR8I2, FBXO4, MAP2K2, WNT2B, DEFA1, EDNRA, MED18, KIF5B, MIGA1, ARRB1, CUL4B, KLHL25, RPS9, PICK1, GHR, PSMB1, TSC2, ZDHHC8, POLD1, HINT3, TAF1, TWF2, RAB13, DOT1L, UTP3, SYDE2, USP15, TGFB1I1, TRAF3, TAOK1, PRSS33, APEX1, TBC1D10A, NR1H3, KRAS, NOG, CTNNB1, HADH, RSU1, IGFBP1, NOS1, TRIB3, TCF25, ATP6V1D, GRM6, NRP1, ESR2, TWNK, SELE, CEBPA, MRPS11, FGF16, ARID5B, WTAP, CDKN1B, SYCP1, MYF6, TNK2, TBC1D3C, IKBKG, MRE11, ARRB2, JAK3, PRICKLE1, LSM6, LAMB2, NCK1, CDC14A, PYCARD, FAM178B, SLC25A26, CSNK2A2, BCKDHA, NOTUM, ZNF425, SUMO1, WWC1, CTIF, ASH2L, ATP1B1, VDAC3, PELI1, CEP19, CWC15, SELP, RPS7, NDUFA6, PIK3CD, PSMA5, INHBB, NEK6, TCTN2, NKD2, NFYC, COX16, RORB, REEP5, PLIN5, IGFBP3, MAPKAPK3, OTUD1, BRSK2, PRAME, GBF1, PHKG2, HAUS5, PPARD, DDIT3, MBD1, CDK9, STX4, EIF3A, RAB29, DCC, LAMTOR2, NDUFA11, MYLK4, CTSC, MICB, FOXP1, WASHC2A, FBN1, XPOT, ATM, SCN11A, CASZ1, CD74, CAMK1D, YRDC, MEF2C, RPLP1, TAF6, DDIT4, MRPL37, SASH1, F2, STUB1, PLN, GCKR, MRPS24, CCL2, FMR1, CLVS1, KIF2C, PICALM, PFKFB1, PAK3, KIF2A, ATOH1, CD274, CREB5, WNT3, DBNL, TRIM21, PSMA7, AKR1C3, GCH1, TAB2, RECQL4, CLIP3, SYK, PIK3C2A, IFNGR2, RIGI, MMUT, ASAP2, RPS8, STYK1, CLDN5, PHIP, EIF2S1, VWF, RYR3, CDC25A, OVCA2, CDKN1A, STON2, CTSH, SRF, BGN, PDE6B, MAD2L1, ST7L, TCEA1, GLI2, WRN, CACNG1, CALCR, TAGAP, PAXX, BIRC5, PGM2, BTNL8, CASQ2, MAPK8

Column: DataSheet_1.xlsx-Supplementary_file_1-Unnamed_138
Caption: R-packages limma (28) and clusterProfiler (29) respectively. The gene set libraries for GSEA ( **Supplementary File 1**)  Gene set library for GSEA  Click here for additional data file
Genes (276): CACNG8, OPN3, PALS1, EPHB3, OS9, ROS1, ROBO1, TPR, RNF44, ATP5IF1, SRF, MRC1, RUVBL1, CAT, TNFRSF10D, TRAF2, TRAF3, SLC9B1, DKKL1, TUBB4A, KRAS, OR8G3, PLCZ1, ATP5MC3, PIGU, NUP35, VTCN1, CCL7, PRKAG1, STX3, DBF4B, PSEN1, PDLIM7, HTRA2, PAK5, CDC14B, RBM8A, RACK1, IFNB1, CASC3, TRIP13, SEC22A, L2HGDH, SCN5A, LCP2, LRRC15, EXO1, NFKB1, ATP6V1G1, SRSF10, IFNGR2, LSM5, AP3D1, CHUK, POLR2C, PTH2R, PLCB1, XIAP, SYK, RGS6, RIOK3, SRR, MATN3, TP53, CD40, DLD, SLC25A25, SRCIN1, LGR4, PTPN13, RPL10L, CUL4A, FAF2, PARP2, UST, PSMB2, CCL5, PHKG1, PSMA2, DDX5, TRAPPC2L, NHERF1, CDKN1C, FAM20A, PFKFB3, CLDN4, CDC34, SPSB3, MBD1, FGD1, JAK1, NGF, ZNF347, RUVBL2, HMGB2, ICA1, IL6ST, ESR1, OSCAR, PER1, CD34, ELOB, ASAP3, RORC, MLF1, PARP3, LAMTOR5, TMED2, PTGS2, BGN, WT1, ATP6V1A, GLI1, MMS22L, WHR1, BIRC3, PDE6A, EIF3D, JAK3, MXD1, LHX9, CDKN2B, NDUFA13, TARS1, HNRNPUL1, AMELX, PAK6, GLRA1, TROAP, RAP1A, TRAF1, GDNF, PARP1, PRR5L, MAPK1, CRTC2, CNOT8, FBN2, NRK, WAC, MIA3, CTNNB1, JAK2, TAB1, BNIP3L, NEDD4, CASP8, LLGL1, TMSB4X, DTX3L, CDKN1A, UBE2B, GRM5, CSNK1A1L, CDKN2A, RELA, HOXC10, WRN, CENPC, LAPTM4B, PIM2, DYRK1B, ZBTB18, RNF19B, PTPN7, MKRN1, GNB2, STAT3, MAP3K7, ROBO3, MBD2, NR1H3, CSNK2A1, FLT3LG, RGCC, NDUFA5, FOXA2, MEF2C, IGF1R, CCNE1, NOTCH1, FGF18, STON1, PHF8, COX5A, TICAM2, HLA-DPB1, MTNR1B, SDCBP, IST1, ATP6V0C, STK32A, H2BC12, CHN2, ECT2, NDUFA9, DAB2, SUMO3, NOS3, BID, ZNF423, CDK1, CLEC4D, GLI2, PARVB, WDR1, TM7SF3, TAF11, UQCRB, MAP2K3, SLIT2, PDIA3, RPS6, SIN3A, TCTN1, FYN, ARPC2, DMD, TBC1D22B, COPS2, ZDHHC17, WNT4, EPHX1, ACAN, TGFB2, HSPA9, OR9K2, HAUS4, PDCD5, TAF5, SEC23B, F2, SCG2, UNC5B, PGM1, MAX, RAB15, SRC, MAL, F7, POSTN, RPS27L, SERF1A, ZNF584, SFR1, BRMS1, SGSM2, LGALS3BP, MALSU1, BPTF, CD99, RAB11A, ZNF304, CAMKK1, PPARA, ERH, MYCN, TSC1, RARG, GTF2F1, SPRY2, VCL, ELP1, TIRAP, BMPER, MRPS21, CNGB1, CREB1, METTL3, SRSF7, MEI4, RPSA, SF3A2, OTUD3, TNFRSF10C, GNB5

Column: DataSheet_1.xlsx-Supplementary_file_1-Unnamed_139
Caption: R-packages limma (28) and clusterProfiler (29) respectively. The gene set libraries for GSEA ( **Supplementary File 1**)  Gene set library for GSEA  Click here for additional data file
Genes (274): IRAK2, PHKG2, ADAM17, COX5B, CDC73, DCTN1, ATF6B, ERO1A, COL6A1, STX6, ADAMTS4, DEFB108B, MAP2K4, COXFA4, TNFRSF10B, ELOVL6, ITGA10, CDH13, IRS2, DYNLL1, PPP1R13L, TELO2, WIZ, RAB11A, NDUFA8, NIBAN2, MED24, MRPS7, PSMA3, RAB31, SLIT1, RSPO3, BTBD9, IL12RB2, PSMA8, NPNT, RAC3, IFNB1, LEO1, MXD1, RPS9, RPS7, ARIH1, H2BC11, DERL2, HEY2, CAMK2D, NFASC, SBK1, NGRN, SRSF11, IL7R, P2RY10, MYDGF, MAPK3, MAP3K5, BRPF1, PAXX, TRAF3, KCNE1, STAMBP, USH1C, NOTCH2, OTUD4, CRCP, STAT1, RARG, VAT1L, WFS1, GRIA2, TMOD4, FGF21, TIMELESS, AGER, TAF4, GATC, TBC1D10B, MED13, RAB8A, CD55, PPM1F, STAT4, JAK2, TLX1, EIF3H, NDUFA12, WNT7A, DAPK1, PBRM1, CUL5, PTPN1, SYAP1, EFCAB7, FBN2, TIRAP, ATP6V1G2, DYNLT3, PRMT5, ZNF221, SHCBP1L, MRPL35, CHERP, BAK1, PXN, ROBO2, PAK5, GNB1, OPHN1, HLA-DPA1, MAP3K8, SPPL2A, SNRPE, UBE2V1, CARTPT, FGF17, EMILIN1, TRIM25, DDB1, GNB4, BAG3, INHBA, PSMB2, PSMA6, HOXD13, PDCD5, PLEK, PAN2, EIF2B2, JAK1, H2AX, PACS2, OR2M7, IGFBP4, DYRK1A, BIRC2, HAUS7, MET, CWC27, TST, ELOC, POLK, BCAR1, PDCD2, CLDN8, LAMB3, TAF12, UBXN7, NDUFA13, SETD2, TGFB1, AK1, TMEM237, SACM1L, COX19, CAPRIN2, ECT2, SNTA1, ELP3, TBC1D7, SUPT5H, NR1H2, RNF187, BCS1L, SYT1, VDAC1, UNC5C, FAM219B, IGFBP3, FOXM1, ZDHHC17, CDKN1B, FBXW4, CNOT7, ITGAV, ALDH9A1, TMEM64, ESR1, STAB1, IL12RB1, NFKB1, CC2D2A, ACAP1, MSRB1, CLEC4C, CRP, RPS4X, EIF3E, KMT5A, PARP3, TRAF2, CD151, RANBP6, GP1BA, SNX12, SNX2, CTDP1, NIBAN1, OR2C1, SEC61A1, HRAS, SEC23A, EIF2B5, ARL4C, ADAT1, NQO1, PF4, LMAN1, ADCYAP1, KIF2C, ARHGAP21, FGFR1, GLRA2, BGLAP, LHPP, PSMB1, SEMA7A, SYPL1, NEK6, MEI4, FLT4, MRPS31, CCL2, LAMB1, CLASP2, NOC2L, CSNK2A1, EPHB2, SNX13, OLR1, CANX, ATP5IF1, CXCL13, SOD1, CLU, LY86, TMPRSS2, MYD88, SLC9B2, FURIN, PTPN5, CCR3, TMBIM4, ACLY, CSDE1, SEMA6A, SCEL, LCP2, MRTO4, UFL1, CHUK, PPP2R1B, ATP2B4, ABI1, FMOD, PERP, ING2, GALNT11, EIF4G2, PER1, SEMA3A, BMP2K, CXCR2, CDC14C, MIB2, MMD, NOS3, GPX4, TEAD2, TNFRSF9, TMEM119, ECE1, ROBO4, TRAF7, STK11

Column: DataSheet_1.xlsx-Supplementary_file_1-Unnamed_140
Caption: R-packages limma (28) and clusterProfiler (29) respectively. The gene set libraries for GSEA ( **Supplementary File 1**)  Gene set library for GSEA  Click here for additional data file
Genes (269): OR2M5, ALKAL1, SUMO1, SEMA6A, ACTG1, SETD2, TRPC5, F13A1, PSMA1, TOMM34, RPS6, CARD10, DOCK4, RASGRP1, SHCBP1L, MAP3K2, RAF1, PMP22, LMAN2, NDUFA7, KIF3A, COPB2, CXCL13, GNB3, LAMTOR4, OLFM4, TBC1D2, TGFB1I1, CXCL6, PGK2, FIG4, LPL, UBE2E1, RAB13, AP4B1, CDC25B, FBXW7, SELL, BCL2L1, RPSA, CCL11, PPM1A, CACNG2, MPV17L, HYAL1, MECP2, LSM4, PODN, DSCAML1, EPHB4, WDR19, NFKB1, CSF2, RCAN1, GRB10, BCAP31, CDH16, GLI3, RAC1, PITX2, PIK3CG, MRPL47, PRMT5, ARCN1, MBL2, MAP3K5, WWP1, PIM1, RND3, ENG, ARG2, SCFD1, PKP3, FABP1, UNK, USP13, MDFIC, RPTOR, PXN, DAB2IP, GRIA3, B3GALT6, CLDN23, ZNF420, SQSTM1, NOTCH1, IL25, MAP3K3, COPS9, AMACR, DLG4, MLLT1, SFTPA1, BAG4, YKT6, GRM1, GLI1, REEP1, PSPN, EVI5, RPL36A, RSPO4, ARHGEF11, GPR55, UNC5A, NINL, FGD2, STAT4, HYAL3, PTEN, RNF43, CUL3, FOXA1, ATP6V1D, DCN, NOS2, KRAS, ITGA11, STAB2, ROPN1B, MAPK9, OTUD5, EFTUD2, SNRPB, PFKFB3, GNB4, NDUFC2, PROX1, PDGFRA, MAFB, POLM, GPS2, NDUFA13, HTT, MBD1, JAML, FOSB, BAK1, TUBA1A, TBC1D3F, IGF1R, ATP2B3, ZNF225, RBM3, SLC9A3, RACK1, LOX, TLE5, ELOA, MAPK3, OR5I1, RAB8B, RPS8, SPSB2, PARVA, FAM227A, RPS6KA3, TNFRSF25, XPO1, ARIH1, FGF10, TNNI1, ARIH2, PDPK1, DDIT3, NOS1AP, RRP1B, FRZB, POLR2D, MTOR, GTF2F2, PKN1, WNT7B, TNF, PARK7, KLHL20, SOCS5, ISG15, QDPR, KAT6B, SRC, EIF3I, SOS1, STX3, RORA, DARS1, ESR1, MT-ATP6, CDKN2B, TYRO3, MSRB2, RPL23A, PHB1, TNFRSF10C, MAP4K1, ERBB2, MRPL36, SMARCC1, ZNF385A, CLEC4D, ATR, CIRSR, S100A9, CDKN1A, IKBKG, MAP2K1, MIEF2, PRNP, PSEN2, HCLS1, ZEB2, TAF3, CISH, MMP2, CTNNB1, EP300, PHKB, CRH, LHX1, SP3, METTL3, CIPC, EIF3C, PHLDA3, EIF4G1, GCLM, EGLN1, FEN1, ZNF207, ERN2, COPA, NDUFA3, TRAF5, ADAM10, OPA3, PRKCSH, TNFRSF10B, PDCD5, ABL2, MAPK1, H2BC14, NPTN, CACUL1, CCBE1, ATP6V0E1, STAM2, IKBKE, CAMKK2, NFKBIL1, DERL3, CHRNE, EGFR, KIF18B, RAB11A, CSF2RB, INVS, GRM8, GAL, PLCB1, RIPK1, MRPS6, HRAS, ANGPT1, ZNF583, CDK5, PHKG1, NR1H2, ATP2B4, CLDN9

Column: DataSheet_1.xlsx-Supplementary_file_1-Unnamed_141
Caption: R-packages limma (28) and clusterProfiler (29) respectively. The gene set libraries for GSEA ( **Supplementary File 1**)  Gene set library for GSEA  Click here for additional data file
Genes (268): NOTCH4, CSNK2A3, CACNG7, AKR1B1, RACK1, PABPC1L, TANK, ADM2, PLXNB3, LDOC1, FSTL1, PSMA8, GCH1, ATP5MC2, RSL1D1, PARK7, PSMB7, DMTN, STX5, TBC1D3G, ANGEL2, PXN, SNU13, NOTCH2, GCNT2, COPS2, CUX2, MAP2K5, PPID, PARP1, EIF4G2, PPIE, SNCAIP, KIF5A, GLI2, IRS2, RPS7, MAP2K2, MAP3K10, DLG5, IL36G, BRD7, ROPN1B, SRC, CDC123, NDUFC1, CXCR1, AFM, CUL1, STAT3, LSM3, SYDE1, RPL18A, RPS9, CREB1, FBXO7, PIK3C3, ITGB5, PIM2, SMG1, PPIL2, GSN, BMPR2, CD8B, ELOB, FH, RELA, SH3PXD2B, AGR2, MSN, CDC25C, CAND1, DAPK3, JAK2, ATP2B2, FGFR3, POU3F3, RNF41, PRKN, LRRC15, EGFR, NEK7, SELL, FGF2, HLA-DPB1, RAB31, PPARD, SLIT3, STK39, FGF10, WBP11, RAB37, SEMA4C, TBC1D10C, TOP1, LAT, RHEB, DLC1, CHN1, DGKQ, IKBKG, EIF4EBP1, SYK, ELP5, MYD88, HAUS6, PTEN, ZNF335, PGF, CCNE1, MLLT3, ARRB1, PODNL1, DAB2IP, CDKN1B, PSMA4, TDRP, CTNNB1, VEZF1, NR3C1, PIK3CD, PTGIS, ZNF341, S100A8, UNC5D, PKDCC, RUVBL2, CACNG3, FKBP1A, PLA2R1, HBEGF, MRTO4, COPS8, BIRC3, PIM3, MCU, DERL1, ARCN1, CCL2, GUF1, FGD3, GLIS2, DGKZ, FBLN5, BYSL, OXSR1, NDUFA10, PSMB2, GRIA1, ITGAM, MAPK3, EIF4E, EPHX1, ITGB3, PIK3CB, PSKH1, ESR2, ZNF587, PDPK1, OR5AR1, CNOT12, FBXW5, LLGL1, SOD2, WNT6, COX18, DDX60, GTF2H1, SOCS6, RAC1, ACP6, PKN3, FGFR4, CD300E, MRPL33, NFKB1, CDC42, HYAL2, RPS6KA3, RAF1, NR1H4, EPOR, OR2M4, AK3, PPARG, CWC22, MAPK8, POLD3, SCN5A, RITA1, MYDGF, CIRBP, GPAM, MED12, MAS1, GLI3, HSP90AB1, NMUR1, FEN1, UGT1A9, ZNF425, SPCS3, WWP2, GNB2, CLDN22, CLN5, DIAPH3, TMEM120B, EIF5B, SLC9A4, BAG1, PIAS4, CCDC136, HRAS, STIL, GCLC, NDUFA6, FCER1G, RAB11B, STYX, ZSWIM7, ATP2B3, GBF1, KCNE2, TNF, SNX9, XCL1, POLR2D, EIF4A3, PTPN6, MRPL23, ZBTB17, SPIN1, GSTP1, ALKAL2, TNFRSF10B, PDGFRB, CDK2, ESR1, AK2, RGP1, APCS, H2BC13, DNMBP, IGL, COL6A3, NOP53, PGR, MAPK7, UTS2, PLAU, BLVRB, CLDN8, GLRA3, PRR5, SMARCC2, TCAF2, TNFRSF10A, LYG2, TMOD3, PLCB2, MRPL44, RAB4B, TMEM107, ABHD17A, MAPK9, AP2B1, DRAXIN
